Source: Rummagene, which extracts columns of genes from supplementary tables. Genes are given as human symbols even where the study used another organism, and not in the table's order.

Genes (9): CDKN2D, EXOSC1, EXOSC10, EXOSC2, EXOSC6, EXOSC8, EXOSC9, MRPL28, TPPP3
Column: peerj-10-13748-s001.xlsx-TC-Unnamed_0; peerj-10-13748-s001.xlsx-D2-Unnamed_0
Caption: The values of CI, HI, TC, and D_2% for the target area  Click here for additional data file

Paper: PMC9359131
